Paper: PMC4513695
Source: Rummagene, which extracts columns of genes from supplementary tables. Genes are given as human symbols even where the study used another organism, and not in the table's order.

Column: bav071.nxml--Gene
Caption: the top 10 most frequently searched-for genes has been queried more than 300 times (**Table 2**)  The 10 most frequently searched-for genes in the SHIELD as of 1 May 2015ATOH1USH1CCIB2XIRP2NEUROD6BARHL1TMC1NHLH1SOX2MYO7A
Genes (10): ATOH1, TMC1, USH1C, SOX2, MYO7A, NEUROD6, BARHL1, NHLH1, CIB2, XIRP2
